Paper: PMC5193227
Gene lists read by software from the paper's tables and supplementary files (Rummagene). Names were converted to human gene symbols, whatever the organism studied; row order is not kept.

Column: v1.xml-Table_1-Gene
Genes (14): ADGRV1, CNGB1, EYS, FAM161B, KIAA1549, KLHL7, PDE6A, PRPF31, RGR, RHO, RP1, RP1L1, RPGR, USH2A
